Source: Rummagene, which extracts columns of genes from supplementary tables. Genes are given as human symbols even where the study used another organism, and not in the table's order.

Genes (7): DR1, GAPDH, GDNF, SLC6A3, SLC6A4, SNAP25, TH
Column: molecules-30-01637.nxml-Table_2-Unnamed_0

Paper: PMC11990597
